Paper: PMC11748740
Source: Rummagene, which extracts columns of genes from supplementary tables. Genes are given as human symbols even where the study used another organism, and not in the table's order.

Column: 41598_2025_85338_MOESM1_ESM.xlsx-Table_S2-Table_S2_The_cis-pQTLs_Pass_Instrumental_Variable_Selection_Test_for_Primary_MR_Analysis
Genes (1881): COL18A1 ENPP6 FCRLB PCDH12 IQGAP2 REG1A KLKB1 TWF2 SNAP29 CRNN SNX2 BMPER KLK15 PON3 CRIM1 OGN FRZB ENTR1 DNAJA4 ADM PDCD1 C1QA TINAGL1 CRYBB1 USP28 IL4R SERPINA7 C7 NUB1 RAB11FIP3 MBL2 HDDC2 APOF ART5 LRTM2 PTK7 HAGH RTN4R ASGR2 CDH3 VWF NHLRC3 MYDGF RNASE10 CDHR2 APOL1 CA9 PLAU IL17D FABP4 SPARC NRP1 ENPP2 WASF3 GMPR2 CFHR2 CLEC4G MPHOSPH8 GP5 SLC39A14 CLEC4M F10 GNPDA1 LAMP2 NELL2 MUC2 RARRES2 NT5C3A LACTB2 LRG1 LUZP2 CPOX ADAMTSL5 EDA2R KLK6 ATXN10 DNAJC6 ULBP2 IL17RB LAG3 ANGPT2 LILRB1 PLAUR FAM20A PXN GPR158 ST6GAL1 CCL28 LHPP PALM2AKAP2 FCN1 ISM1 TJAP1 EPHB4 CLEC3B BST1 DPP7 NCS1 HYAL1 IL22RA1 TGFBI THOP1 BOC C1GALT1C1 DBI SEPTIN9 PROCR LPA SLC27A4 FAM3D ACRBP SMPDL3A CTSV FLT4 PTH1R DUSP29 C1QL2 SHISA5 MYOM3 XCL1 PCSK7 YOD1 SERPINF1 NAA80 TNFSF10 M6PR NRTN SCN4B TFF2 S100A11 MPO CTSL SKAP1 SULT1A1 APOBR DAPP1 CXCL17 TFPI2 HS3ST3B1 OPTC AGXT AAMDC SFTPA2 KYAT1 SELENOP PLTP ERC2 PRSS53 OCLN CASP7 CD27 CPA2 FUT8 PDGFRB CSF2RB CD72 CDCP1 ENPP7 SCGB1A1 VNN1 TTR SH3GLB2 LGALS3 OSMR SULT2A1 CCL14 IL18R1 GP2 IFNGR2 VSNL1 PGF VWA1 CPA4 SPON1 SERPINF2 IFIT3 SPINK5 ESAM DCXR F3 FLT3 ANGPT1 MCAM DDHD2 ROBO1 SPARCL1 GOLGA3 PI3 TNFRSF14 CD302 ADAMTSL4 IL36R CD86 MERTK SSC5D CNDP1 L1CAM MZB1 TIPE2 TPR NUDT5 PILRB IL10RA HEPH APOH AHSG PTPRB CRELD2 CNTN2 SLURP1 PSAP IPCEF1 CDH5 PENK NAGK ADGRG1 MAN2B2 RALB NEXN SSC4D IST1 ANGPTL4 COL15A1 PODXL ALDH1A1 NOS1 TGFA LBP DLL1 COL9A1 EPHA2 LGALS1 OMP FHIT GPR37 SCPEP1 BST2 GPC5 ADGRE1 PRRT3 LGALS3BP CD200R1 TBC1D23 GMFG CEP85 THY1 APPL2 DTX3 GUCA2A PDE5A ADAMTSL2 DSCAM SDC4 TMEM106A REG1B SERPINB9 NOTCH3 VSIG2 IL32 FCRL5 QPCT MMP8 CCL25 GGCT KLK4 TMPRSS15 BANK1 IGF2R BPIFB2 RECK RBP1 PARP1 TF DAPK2 PVR PDCD5 BCAT1 PAEP DSC2 SNCG IGFBP2 PRAP1 KAZALD1 SDK2 ARSA PAXX ENO1 CTSC CASP8 ADAM22 PGLYRP4 NME3 ADH1B DPT LILRB4 IFNAR1 IGDCC4 TEX101 ABCA2 CYB5R2 FSTL3 GIPC3 DTYMK CCL7 SMAD3 IL1RAP FSTL1 SEMA4C HJV DNMBP STAT2 FCGR2A SIRPA PLXNB2 CAPS SYAP1 PSRC1 HBQ1 MTUS1 KIAA0319 RGMB SIGLEC9 GGT5 TGFB2 DDI2 PRDX6 ADGRE5 ERBB3 BCAM GPNMB PKLR B3GNT7 CSF3R IL20RB TNFSF13B CR1 ITPA HPSE FN1 GPIHBP1 CRTAM NEO1 FABP9 PLSCR3 GSTA1 LPO GBP4 NPTX1 JAM3 SLITRK2 SORCS2 CCL22 CSF1 CCS RALY FABP3 TYRO3 PMVK SGSH LAMP1 HS6ST1 SORT1 NAGA MAVS GGACT AGRP VMO1 DPEP1 KLK10 KEL ICOSLG CACNB3 ARFIP1 GALNT7 TGOLN2 CNTN3 OMG TNFRSF8 FOLR1 LCN2 LRRN1 PON2 NHERF2 COL28A1 SERPINI2 LHB CRISP3 TRIM5 NIT2 CBS IL18 RAB44 FKBP5 CTRL FOXJ3 CD33 TNFSF8 VEGFC RNASE6 C1QTNF6 MSR1 BCL2L15 TMPRSS5 DDC CLSTN2 MMP7 DSG3 NFASC ICAM5 ADAM12 CST5 FURIN VTI1A BID LTBP2 NUDT16 HSBP1 LGALS9 TPSD1 PNLIPRP2 CSF1R PPM1F HGFAC CD8A IGBP1 TALDO1 IL31RA REN CALCOCO1 SNX18 ITGB6 HCLS1 ORM1 TXNRD1 CLEC7A SEMA4D PECR TCN2 BMP6 KIR3DL1 CD276 PI16 MUC16 GSTP1 TLR1 TYRP1 PLEKHO1 FGF23 IDI2 SNED1 C1R TNFRSF10B WFDC12 S100A12 GLRX FLRT2 LRRC37A2 ADAM9 CD63 SPINK2 RABEPK TNFRSF10A EHD3 RBPMS2 ASAH1 SPRR3 SERPINI1 AMY2B EDN1 GRP PRDX5 ACY1 NELL1 CD209 TIGIT WARS1 GAGE2A IL33 ARHGEF5 LRIG1 EVI5 ACP1 ENO2 DMP1 ENDOU HAVCR1 PPP1R14A MELTF LRRC25 RAB2B SELE XG SYTL4 THBS4 METAP1D GAS2 TMEM132A TRDMT1 AGR2 VNN2 FBN2 MAP4K5 CPA1 SLC16A1 CLEC14A ROR1 NOTCH1 MASP1 RABGAP1L IGSF3 EXTL1 CLEC6A ZP3 PINLYP SIRPB1 CXCL1 CRELD1 SERPINB1 CD46 C3 ELAC1 ENPP5 GP6 FLT1 MPI COLEC12 NOTCH2 CEACAM6 MST1 PAFAH2 RBP5 CLIP2 LILRA3 IL7 DPP4 EREG SPINT1 SELL FABP5 MMUT NPPB GZMA ASPSCR1 ICAM3 NOS2 FOLR2 LSP1 ACTA2 LRPAP1 GPR15LG TCL1A PTPRF CA14 PADI2 PTGDS CCN4 AOC1 VSIG10L APOD SCGB3A1 S100P IDS PTPRH CD55 APRT PVALB CHGA ADGRD1 FAP WASF1 MATN2 SPINK4 HMCN2 APOA1 KRT5 RPL14 PTGR1 ACOX1 BPIFA2 AZU1 CHGB CEACAM21 LXN ROBO2 CEMIP2 LTA4H EPO SPAG1 AP1G2 PLXNB3 FTCD SIGLEC1 PLA2G15 PRSS2 UNC5D PLB1 MAN1A2 ASAH2 CHAD GSR GORASP2 NCR3LG1 CDHR5 ODAM ACE NID2 IGFBP6 SFTPA1 ADAM23 KIR3DL2 ARHGAP25 CLEC12A TNFRSF17 STC2 ARG2 SERPINH1 WWP2 MMP10 IL36A LONP1 QDPR ABO ADA RARRES1 RIGI TNFRSF13B ITGB7 FADD POMC ANGPTL1 FKBP1B A1BG CLIC5 LPCAT2 ITGBL1 CHL1 GSTT2B ABHD14B AIF1L HSDL2 ADD1 TNN UBAC1 FCRL1 PTPRC CD28 CEACAM1 CD36 EPS8L2 SUMF2 ACHE UMOD CXCL14 NTRK2 FGFR2 LY96 PCDH7 KLK8 DPP10 IL20RA ADH4 BTC ISLR2 BMP10 GBP2 CD83 ENTPD5 GFRA2 BCAN AFM PRSS8 EGFR GNPDA2 CPXM2 BSG QSOX1 DTD1 INHBC THSD1 COQ7 THTPA KLK1 KIRREL2 SNX9 IL1R2 EIF2AK2 EHBP1 CA13 SCARA5 GPD1 PTPRN2 HGF IL12B ITGA2 MFAP5 MDK LAMB1 SERPINA6 SPINK1 AMN SH2B3 CPVL FOXO1 TNFRSF19 CCL5 OXT CD163 PRSS22 MXRA8 CASP3 IL15RA GALNT3 CD14 COMT GLA SERPINA4 TPMT TEF TNFSF14 VEGFB MAP2K1 PTPRK CHMP1A SPP1 ATOX1 GP1BA SIGLEC7 CCL2 ENAH THBS2 ASRGL1 ITGB2 MVK CCN1 IL6ST ERBB2 DKKL1 TIMD4 ITIH3 RPA2 PSCA RNASET2 CCL24 TIMP3 CEP20 F13B MINDY1 RILPL2 MFAP4 AREG ECE1 CD300C CD244 KLK13 AK2 PLAT TNFAIP8 PGLYRP1 PM20D1 FCGR2B CDKN1A CLEC1B ST3GAL1 PRKAR2A BACC1 ANGPTL3 SEZ6L2 CNTNAP2 PSMD9 APOA2 HEG1 APOC1 PSME1 RAB33A SIAE LIFR ZBTB16 IGHMBP2 CAPG CEP152 TBCA IGFBP3 CCL13 SFRP4 ECHS1 WNT9A PPP2R5A CHI3L1 PEAR1 DCTPP1 EFHD1 AGRN LAIR1 PYY DRC8 CD38 PRTFDC1 EDDM3B C1QTNF5 CDH6 ANXA5 PDGFA DIPK2B IDUA DLK1 CD34 PLCB2 NECTIN2 LCN15 CDC27 FGFR4 VWC2 CRYM SERPINB6 FSHB TFF3 NRCAM AMOTL2 IRAK4 CD22 CDH17 LEFTY2 LTBR CYTL1 PSME2 CFP CD58 SLIT2 P4HB CST7 GNAS XPNPEP2 CA4 CBLIF IL34 DDAH1 NBN ACADSB TMEM25 KIF1C ITGAV LDLRAP1 ADAMTS8 IL17F WFIKKN2 SETMAR SLMAP PRDX1 CCN5 SDCCAG8 GDF15 CES3 CLPS RBKS EIF5 LYPD8 LEPR TMPRSS11D DPEP2 IL16 FETUB SMOC2 NCAM2 ROBO4 ADAMTS13 CEACAM19 ANXA11 PTX3 PROC F12 C8B EFNA4 PLA2G7 WASHC3 SEL1L TNFAIP2 RANBP1 SPRY2 PRG2 TGFB1 NCR1 SIRT2 FKBP14 DOC2B CXCL9 GCLM INSL4 HMOX2 CEP43 CD164 CC2D1A CTHRC1 ACP5 C19orf12 AHCY COMP UBXN1 GCNT1 APBB1IP C1QTNF9 MSMB CD300LF CCN2 CRTAC1 TFF1 FGL1 LY9 CTSD SHBG DRAXIN CD84 IL2RA PBLD LGMN SPRED2 DKK1 LGALS4 KRT19 STC1 MAMDC2 CTSH TXNDC9 RSPO1 PLXDC1 LYZL2 AMIGO2 VAMP8 BRSK2 CLUL1 NOMO1 HPCAL1 CSF3 MET CHMP6 SUSD2 ERMAP TPK1 ALDH3A1 NHERF1 COL3A1 ALCAM SUSD4 OGA PRDX3 LPL LILRA5 FNDC1 SCARF2 STAB2 CARHSP1 FUOM MARCO DDT NXPH3 SERPINE2 SEMA7A PCSK9 SERPINE1 IL7R ZBP1 TGFBR3 FBLN2 RETN PACS2 ACE2 CEP170 FCN2 CD69 ATG4A SPINT2 DNPH1 CD70 CREG1 FES SLAMF7 OMD SPON2 MGMT RNF43 CLEC4D TK1 STXBP1 RTBDN SMOC1 CDON CASP10 MIA TRIM25 WFDC2 KIR2DL2 STX7 ERN1 AHNAK TG ENSA CXCL11 ITPR1 PRR4 NAGPA GP1BB TGM2 ESM1 CTSF CLEC11A ECI2 CCDC134 NTRK3 MSTN SERPINB5 CD80 EFEMP1 FASLG CRH NBL1 TNR SPINK6 COL24A1 APEX1 LGALS8 LYVE1 CLEC10A KLRF1 S100A13 CXADR TCTN3 INSL5 NPHS1 MTSS2 SERPINA1 TCOF1 F7 FCRL6 NAAA CNPY4 KLK3 ITGAL BIRC2 BLNK SCRN1 SV2A RNASE1 KLK11 ESYT2 AKR7L ANXA3 FCER2 CD207 MMP1 LRP11 AKT3 C1S CD5L SLITRK1 PFKFB2 SLAMF8 PIGR GZMB GM2A CSPG4 RSPO3 FCAR BLMH USP8 MAPKAPK2 DGCR6 CCL20 S100A14 TGFBR2 AFAP1 TSPYL1 ICAM2 ACP6 SHH TDRKH EDAR LYPD3 EFCAB14 EPHA4 PLG PRTN3 TLR4 DSG4 CCL15 NPC2 CXCL12 CD74 EFNA1 CCL19 CCDC50 TFRC VCAN PROS1 TIMP4 CLSTN3 MAPK13 PCDH9 CD300E CLU PTPRZ1 MDH1 SEZ6 CTRB1 BCR PMM2 SCARB2 GLRX5 LAYN PRELP TSC22D1 PPP1R14D NFKBIE GBP1 SCAMP3 INPP1 PTGES2 PSMG3 F2R FXYD5 PDIA3 CBLN4 CST1 FAM13A F2 C9 CHRDL2 RELT ACAN PHACTR2 SH2D1A CA5A FGF2 PKN3 C1QTNF1 ITGB5 FCER1A CRACR2A ATP5IF1 MEGF11 PIK3AP1 TST GUSB CR2 INPP5D GGT1 IL36G GPA33 COL6A3 PSTPIP2 LAMP3 COL4A1 GRAP2 SAMD9L IFNLR1 CCL3 IL12RB1 CES2 AGT MMP3 DYNLT1 PCDH17 LYSMD3 GLT8D2 FGA AOC3 LTBP3 ARB2A ASPN PRTG FGFBP2 CDNF CST6 VEGFA MEGF9 COL5A1 F11R NFE2 PARD3 VAV3 COL1A1 BGLAP CEACAM16 COL2A1 PLIN3 VASH1 OGFR SLC4A1 PDGFRA HSD17B14 GRHPR SLC39A5 SUOX HNMT PNMA1 CD7 CNP GRN ZFYVE19 TNFRSF1B TNFRSF12A CA1 EPPK1 CTSS EGFLAM MMP12 PTS GFAP CXCL6 HS1BP3 FGR FCGR3B SEZ6L TIGAR ANXA2 CDH2 NAP1L4 CPM SOD3 ACYP1 TPPP3 SOD1 PER3 MCFD2 HEXIM1 MMP13 SAA4 DBNL IGSF8 SHPK PDZD2 DNPEP LAIR2 SIGLEC8 AHNAK2 GC PLA2G2A PALM ACAA1 MSRA PTPRS SERPIND1 KLRK1 CCL21 ITM2A TAFA5 AMPD3 PTPRR PAPPA CD40LG GALNT10 POF1B MRC1 ACY3 NMNAT1 ATRN UBE2L6 MILR1 LY75 MAX SERPINA3 MOCS2 TREML2 DCC PRCP NT5C CD99L2 RTN4IP1 CXCL13 TP53I3 CPQ PRG3 MYOC NMI ADAM15 MICALL2 PDCD1LG2 BTD EGLN1 TNFSF11 VASN CCL17 EZR ITIH1 CIT EBAG9 GGH CD101 GLB1 NID1 IGFBPL1 PGA4 PSAPL1 ATXN3 KLK7 IGF1R SORD MDGA1 CTSE RBM17 CALB1 ANKMY2 SSNA1 SH3BP1 CAT NUMB CD4 HEBP1 EGFL7 CLEC4A TREM2 CA3 NFATC1 CA12 TACSTD2 FUCA1 FAM3B CNTN1 RIDA FCAMR DSG2 OLR1 CRIPTO CWC15 CTSO TREH GASK1A CANT1 VSIG10 MAGED1 HDGF SFTPD TOR1AIP1 CD5 CETN3 GAL MINK1 APP RBP2 CD160 CLMP VEGFD CCER2 GFRAL LILRB2 AARSD1 KLB CPB1 GALNT5 ACRV1 LRCH4 MUC13 ELN CALCA CXCL10 RRM2B FGFBP3 UPB1 CTRC PLA2G1B CHLSN LRRC38 ITIH5 SCLY TACC3 FOLR3 SESTD1 SOD2 HIP1R ANPEP PCDH1 AXL CLEC1A SPINT3 CCL26 GMPR PAM UROS CCL27 NT5E TNFRSF6B LILRB5 F9 CELSR2 AKR1B1 HYOU1 SUSD1 NCAN CD164L2 CASP9 BLVRB NTF3 TCN1 SLAMF6 CCL4 IL13RA1 GFRA1 NIT1 DKK4 VSTM1 SPESP1 SCARF1 VAMP5 CRIP2 ANG S100A4 SLITRK6 ECHDC3 GZMH THBD VAT1 PKD2 CD1C ARG1 FGFBP1 PGLYRP2 MAP2 BOLA1 DNAJB6 CALCB PRKG1 CLEC5A NFU1 TXNDC5 PPBP MGLL TP53 ACADM MITD1 SELPLG PDGFC EPHA1 C1RL CMC1 TFPI SDHB CTSZ FABP2 HPGDS BNIP3L C6orf58 SNAP25 HMOX1 HRC SDC1 LCP1 CD300LG ITGA11 CDA MCEMP1 LECT2 HSPB1 APOA4 KITLG CST3 TPP1 CFH CCL16 SERPINA12 PHYKPL SHMT1 ADAMTS16 ERBB4 PEPD HS6ST2 IL5RA CX3CL1 GLO1 ITGAM CRYGD RAB6A OSM RNF149 ADGRE2 DNAJB1 VGF ENTPD6 MSLN SERPINA9 CD248 AKR1C4 CCDC80 CD300A MTHFSD DCBLD2 MCEE CA6 FKBP7 MRI1 DOK2 IGSF21 PLIN1 EPHX2 FOLH1 MFGE8 CD6 KIR2DS4 NPTXR C5 IL10 IFI30 CCL8 ARSB OPHN1 IFNGR1 NPTX2 PCBD1 NPL NINJ1 GHR STX8 ADAMTS4 B4GALT1 CKAP4 RHOC NUCB2 PRSS27 IL1R1 FXN PARK7 SERPING1 CPPED1 RILP FAM171B YAP1 TIMP2 DNER CEACAM8 TNFRSF13C TSPAN1 CXCL5 S100G TPSAB1 XRCC4 TRIM21 ANKRD54 LILRA2 LCAT STAMBP SEMA6C KHK GFER CSF2 CFHR5 MANSC4 CHCHD10 CRISP2 ITIH4 ALDH5A1 RAD23B SCG3 IMPA1 GFRA3 SERPINA5 HSPA2 VWC2L LATS1 APOE CXCL16 SOST SF3B4 IL10RB TNFRSF11A BAG3 KIR2DL3 TSPAN8 NSFL1C GRIK2 BAIAP2 OSCAR DARS1 CTBS TOP2B RPE PAMR1 PDCD6 COCH RNASE4 ACOT13 REG4 ENTPD2 TXNDC15 VSIG4 TRAF2 GSTA3 GALNT2 FAM3C REEP4 TNC RNASEH2A MECR ICAM1 LILRA6 IL17C CCL18 CAMKK1 SUGP1 TIMM10 CELA2A C1orf116 FST SELP DNM1 CRADD ATRAID GIMAP7 GNLY TYMP TXN PLA2G10 UXS1 ENPEP STX16 VCAM1 OTOA PIBF1 CD48 DHRS4L2 ANGPTL7 HADH GPHA2 GDNF LY6D PSG1 GOLM2 SEC31A SERPINC1 SPOCK1 YES1 ALPP SEPTIN8 CILP GIPC2 WFIKKN1 RET TNFSF12 CRHBP SWAP70 TBC1D17 SNX15 PDZK1 CFD CERT1 HSPG2 NCAM1 CD177 DNAJC21 MYOM2 REG3A CCL23 SIGLEC6 HBZ WIF1 MAD1L1 CFI ADAMTS15 EGF FIS1 DKK3 ST13 TRIM58 CA2 CPB2 PTN VSTM2L SERPINB8 TIE1 IL33R KLRD1 OSTN CELA3A SPINK8 IGSF9 CD274 LZTFL1 CRYZL1 DPY30 ARHGEF10 IDO1 PRKAB1 C2orf69 PPL ENO3 CDH15 PTPRM INHBB MTHFD2 ADAM8 MEP1A CHCHD6 PF4 GPRC5C NCF2 GRK5 PLXDC2 GCHFR GSN MEGF10 LYAR SFRP1 CNTN4 C2CD2L FBP1 ADGRB3 DPP6 SCGB3A2 ERI1 CTSB GSTM4 MEP1B SIGLEC5 ECM1 EIF2AK3 NRP2 CD200 AMY2A CHAC2 KLK14 LRRFIP1 MIF IL19 VCPKMT KLK12 BIN2 PLXNA4 CFHR4 DAG1 PXDNL PPCDC CLGN IL1RN IL6R STK4 CIAPIN1 KLRB1 CEACAM5 IMMT CDH23 VSIR IL22 ARL2BP PCDHB15 TIMP1 NAPRT KDR HAVCR2 SLA2 CPXM1 PDIA4 CD40 LAMA4 SRPX SAXO6 PRND EPHB6 ADA2 HMBS NPY MATN3 ADIPOQ TDP1 FAS NPDC1 MAPK9 NUDT2 CLC GPC1 MANF TNFRSF9 RP2 VTCN1 SLAMF1 CDHR1 SEMA3F PZP ERP44 RWDD1 FABP6 BCHE EIF4G3 SUMF1 PDIA5 MMP9 AMBP KYNU ENG AFP FABP1 CEACAM20 LIPF TNFRSF11B B4GAT1 CXCL8 TSPAN15 MME HRG FGF21 PON1 FGF5 IL18BP CHIT1 CCN3 SAT2 APCS TEK TNFRSF1A UROD OBP2B TNFSF13 PROK1 CD79B BPIFB1 RNASE3 CD2AP ELOA PLA2G4A GIT1 CGREF1 RLN2 RGMA NFKB1 CALCOCO2 ARHGAP45 RASSF2 ASGR1 CCL11 KIT CLEC4C TBCC CALB2 PILRA SIGLEC10 CD226 CEP112 SIL1 PYDC1 DFFA THPO ITGA6 PCOLCE TNFRSF21 FCRL2 TMED8 MTIF3 NECTIN4 TTF2 ICAM4 OPLAH PADI4 DECR1 DBH PIK3IP1 LRIG3 GART VIT WFDC1 PAG1 F11 NADK ACVRL1 S100A16 CES1 TLR3 IGFBP7 SPTLC1 FKBP4 CPE IL17RA SERPINA11 PTRHD1 REG3G SMPD1 GAS6 FCRL3 GATD3 COMMD1 GHRL CENPF CD59 CNTN5 MEPE PGD OLFM4

Column: 41598_2025_85338_MOESM1_ESM.xlsx-Table_S3-Table_S3_Genetic_instruments_of_potential_causal_proteins_for_external_validation
Genes (7): LTBR ADAM15 BRSK2 CDH15 ANXA11 ANGPTL4 VEGFB

Column: 41598_2025_85338_MOESM1_ESM.xlsx-Table_S5-Unnamed_1
Genes (12): CTNNB1 CDH1 SNX9 LTB HCK SRC CDH6 LTA TNF TNFSF14 CDH2 GRB2
